Paper: PMC10557673
Source: Rummagene, which extracts columns of genes from supplementary tables. Genes are given as human symbols even where the study used another organism, and not in the table's order.

Column: media-3.xlsx-Data-Gene_symbol
Caption: KOD Hot Start DNA polymerase (Merck), pLZRS-UL49.5-IRES-GFP(7) as a template, and primers listed in **Table S3**
Genes (1842): AAK1 AAMP ABHD5 ABTB1 ABTB2 ABTB3 ACE ACE2 ACR ACY1 ADAM10 ADAM11 ADAM12 ADAM15 ADAM17 ADAM18 ADAM19 ADAM2 ADAM20 ADAM21 ADAM22 ADAM23 ADAM28 ADAM29 ADAM30 ADAM32 ADAM33 ADAM7 ADAM8 ADAM9 ADAMDEC1 ADAMTS1 ADAMTS10 ADAMTS12 ADAMTS13 ADAMTS14 ADAMTS15 ADAMTS16 ADAMTS17 ADAMTS18 ADAMTS19 ADAMTS2 ADAMTS20 ADAMTS3 ADAMTS4 ADAMTS5 ADAMTS6 ADAMTS7 ADAMTS8 ADAMTS9 ADAMTSL1 ADRM1 AEBP1 AFG3L2 AGFG1 AGTPBP1 AGTR1 AGTR2 AHSA1 AIRE AKAP10 AKTIP ALG13 AMFR AMN1 ANAPC1 ANAPC10 ANAPC11 ANAPC13 ANAPC2 ANAPC4 ANAPC5 ANAPC7 ANKHD1 ANKIB1 ANKRD13A ANKRD13B ANKRD13D ANKRD9 ANPEP ANXA3 ANXA6 ANXA9 AOPEP AP2B1 AP3B1 APAF1 APEH APH1B APP AREL1 ARF1 ARF3 ARF4 ARF5 ARF6 ARFGAP1 ARFGAP3 ARHGEF18 ARIH1 ARIH2 ARK2C ARL1 ARMC5 ARPC1A ASB1 ASB10 ASB11 ASB12 ASB13 ASB14 ASB15 ASB16 ASB17 ASB18 ASB2 ASB4 ASB5 ASB6 ASB7 ASB8 ASB9 ASCC2 ASPRV1 ASPSCR1 ATF6 ATG12 ATG5 ATG7 ATP6V1B1 ATP6V1B2 ATP9B ATXN3 ATXN7 ATXN7L1 ATXN7L2 AUP1 AZU1 BABAM2 BACE1 BACE2 BACH1 BACH2 BAG1 BAG2 BAG3 BAG4 BAG5 BAG6 BAHD1 BAP1 BARD1 BAZ1A BAZ2B BCL6 BCL6B BCR BDKRB1 BDKRB2 BECN1 BFAR BIRC2 BIRC3 BIRC6 BIRC7 BLID BLMH BLOC1S1 BLZF1 BMI1 BMP1 BMP2K BNIP1 BRAP BRCC3 BRPF1 BRSK1 BRSK2 BTBD1 BTBD10 BTBD16 BTBD17 BTBD2 BTBD3 BTBD6 BTBD7 BTBD8 BTBD9 BTRC BUB3 C1R C1RL C1S C2 CACUL1 CALCOCO1 CALCOCO2 CAND1 CAND2 CAPN1 CAPN11 CAPN13 CAPN15 CAPN2 CAPN3 CAPN5 CAPN6 CAPN7 CAPN9 CAPNS1 CARD18 CASP1 CASP10 CASP14 CASP2 CASP3 CASP4 CASP5 CASP6 CASP7 CASP8 CASP9 CAV1 CAV3 CBLL1 CBLL2 CBX4 CCDC121 CCDC50 CCDC93 CCIN CCL20 CCNB1IP1 CCNF CCS CCT2 CCT6B CD82 CDC16 CDC23 CDC26 CDC34 CDC42 CDCA3 CELA1 CELA2A CELA2B CELA3A CEP120 CEP55 CFB CFD CFI CFLAR CGRRF1 CHD3 CHD5 CHFR CIAO1 CISH CLC CLINT1 CLPP CLPX CMA1 CNDP1 CNDP2 COG2 COG3 COG4 COG5 COP1 COPB2 COPG1 COPS5 COPS6 COPZ2 CORIN CORO7 CPA1 CPA2 CPA3 CPA4 CPA5 CPA6 CPB1 CPB2 CPD CPE CPLX2 CPM CPN1 CPO CPQ CPVL CPXM1 CPXM2 CPZ CR1 CR2 CRBN CRYAA CRYAB CSNK1E CTRB1 CTRC CTRL CTSA CTSB CTSD CTSE CTSF CTSG CTSH CTSK CTSL CTSO CTSS CTSV CTSW CTU1 CUEDC1 CUEDC2 CUL1 CUL2 CUL3 CUL4A CUL4B CUL5 CUL7 CUL9 CXXC1 CYLD DAB1 DAB2 DAW1 DAXX DCAF10 DCAF11 DCAF12 DCAF13 DCAF4 DCAF5 DCAF6 DCAF7 DCAF8 DCST1 DCUN1D1 DCUN1D2 DCUN1D3 DCUN1D4 DCUN1D5 DDB1 DDB2 DDI1 DDI2 DEF8 DENND2B DHH DISC1 DLL1 DMRT3 DMRTA1 DNAAF10 DNAI3 DNAJA1 DNAJA2 DNAJA4 DNAJB11 DNAJB12 DNAJB13 DNAJB14 DNAJB2 DNAJB4 DNAJB5 DNAJB6 DNAJB7 DNAJB8 DNAJB9 DNAJC1 DNAJC10 DNAJC12 DNAJC13 DNAJC14 DNAJC16 DNAJC17 DNAJC18 DNAJC21 DNAJC3 DNAJC4 DNAJC5 DNAJC5B DNAJC6 DNAJC7 DNAJC8 DNAJC9 DNM1 DNM3 DNPEP DPEP1 DPEP2 DPEP3 DPF1 DPF2 DPF3 DPH7 DPP10 DPP3 DPP4 DPP6 DPP7 DPP8 DPP9 DTX1 DTX2 DTX3 DTX3L DTX4 ECE1 ECE2 ECEL1 EED EID2 EIPR1 ELANE ELOA ELOB ELOC EML5 ENC1 ENPEP ERAP1 ERAP2 ERCC5 ERCC8 ERRFI1 ESYT1 EXOC1 EXOC3 F10 F11 F12 F2 F7 F9 FAAP20 FAF1 FAF2 FAN1 FANCL FAP FBH1 FBXL12 FBXL13 FBXL14 FBXL15 FBXL16 FBXL17 FBXL18 FBXL19 FBXL2 FBXL20 FBXL22 FBXL3 FBXL4 FBXL5 FBXL6 FBXL7 FBXL8 FBXO10 FBXO11 FBXO15 FBXO16 FBXO17 FBXO2 FBXO21 FBXO22 FBXO24 FBXO25 FBXO27 FBXO28 FBXO3 FBXO30 FBXO31 FBXO32 FBXO33 FBXO34 FBXO36 FBXO38 FBXO39 FBXO4 FBXO40 FBXO41 FBXO42 FBXO43 FBXO44 FBXO45 FBXO46 FBXO47 FBXO48 FBXO6 FBXO7 FBXO8 FBXO9 FBXW10 FBXW10B FBXW11 FBXW12 FBXW2 FBXW4 FBXW5 FBXW7 FBXW8 FBXW9 FEM1B FGFR1 FNBP1L FOLH1 FSCN1 FSD1L FURIN FUT2 FZR1 G2E3 GABARAP GABARAPL2 GAK GAN GBF1 GGH GGT1 GGT5 GGT7 GGTLC2 GMCL1 GNB1 GNB2 GNB3 GOLPH3 GOSR1 GOSR2 GRB2 GRWD1 GSE1 GTF2H2 GTF3C2 GZF1 GZMA GZMB GZMH GZMK HABP2 HACE1 HDAC5 HDAC6 HECTD1 HECTD3 HECTD4 HECW1 HECW2 HERC1 HERC2 HERC3 HERC4 HERC5 HERC6 HERPUD1 HERPUD2 HGF HGFAC HIC1 HIC2 HLTF HM13 HP HPN HPR HPS6 HR HRC HSBP1 HSF1 HSF2 HSF2BP HSF4 HSP90AA1 HSP90AB1 HSP90B1 HSPA12B HSPA14 HSPA1A HSPA1B HSPA1L HSPA2 HSPA4 HSPA4L HSPA6 HSPA8 HSPB2 HSPB3 HSPB6 HSPB7 HSPB8 HSPB9 HSPBAP1 HSPE1 HSPH1 HTRA1 HTRA2 HTRA3 HUWE1 HYPK IBTK IDE IHH IKBKB IMMP2L IMPACT IQUB IRF2BP1 IRF2BPL IRF9 ISG15 ISL1 ITCH ITGA1 ITGA11 ITGA2 ITGA2B ITGA3 ITGA4 ITGA5 ITGA6 ITGA7 ITGA9 ITGB1 ITGB3 ITGB4 ITGB5 ITGB6 ITGB7 ITGB8 IVNS1ABP JADE1 JADE2 JADE3 JOSD1 JOSD2 KAT6A KATNB1 KBTBD11 KBTBD12 KBTBD2 KBTBD3 KBTBD4 KBTBD6 KBTBD7 KBTBD8 KCMF1 KCNA1 KCNA10 KCNA2 KCNA3 KCNA4 KCNA5 KCNA6 KCNA7 KCNB1 KCNB2 KCNC1 KCNC2 KCNC3 KCNC4 KCND1 KCND2 KCND3 KCNF1 KCNG1 KCNG2 KCNG4 KCNRG KCNS1 KCNS2 KCNS3 KCNV1 KCNV2 KCTD1 KCTD10 KCTD11 KCTD12 KCTD13 KCTD14 KCTD15 KCTD16 KCTD17 KCTD18 KCTD2 KCTD20 KCTD21 KCTD3 KCTD4 KCTD5 KCTD6 KCTD7 KCTD8 KCTD9 KDM1B KDM2A KDM2B KDM5B KDM5C KDM5D KDM7A KEAP1 KEL KIF16B KIF3B KLHL1 KLHL10 KLHL11 KLHL12 KLHL13 KLHL14 KLHL15 KLHL17 KLHL18 KLHL2 KLHL20 KLHL21 KLHL22 KLHL23 KLHL24 KLHL25 KLHL26 KLHL27 KLHL28 KLHL3 KLHL30 KLHL31 KLHL32 KLHL34 KLHL35 KLHL36 KLHL38 KLHL4 KLHL40 KLHL41 KLHL42 KLHL5 KLHL6 KLHL7 KLHL8 KLHL9 KLK1 KLK10 KLK11 KLK12 KLK13 KLK14 KLK15 KLK2 KLK4 KLK5 KLK6 KLK7 KLK8 KLK9 KLKB1 KMT2B KMT2C KRTAP5-9 KYNU LAMP2 LAP3 LATS1 LATS2 LCK LDLRAP1 LEPR LGALS1 LGALS12 LGALS13 LGALS2 LGALS3 LGALS3BP LGALS4 LGALS7B LGALS8 LGALS9 LGMN LGR6 LIMK1 LIMK2 LITAF LMLN LMO7 LMTK3 LMX1B LNPEP LNX1 LNX2 LONP1 LONP2 LONRF1 LONRF2 LONRF3 LPA LRP12 LRR1 LRRC41 LRSAM1 LRWD1 LTF LTN1 LVRN LYST LZTR1 M6PR MAEA MALT1 MAP1B MAP1LC3A MAP1LC3B MAP1LC3C MAP3K1 MAP4K4 MAPK14 MAPKAPK2 MARCHF1 MARCHF10 MARCHF11 MARCHF2 MARCHF3 MARCHF5 MARCHF6 MARCHF7 MARCHF8 MARCHF9 MARK1 MARK2 MARK3 MARK4 MASP1 MASP2 MBTPS1 MBTPS2 MDM2 MDM4 MED20 MED8 MEFV MEP1A MEP1B METAP1 METAP1D METAP2 MFGE8 MGA MGRN1 MIB1 MIB2 MICAL1 MID1 MID2 MIDN MINDY1 MINDY2 MINDY3 MINDY4 MIPEP MKI67 MKRN1 MKRN2 MKRN3 MLLT10 MLLT6 MLST8 MME MMEL1 MMP1 MMP10 MMP11 MMP12 MMP13 MMP14 MMP15 MMP16 MMP17 MMP19 MMP2 MMP20 MMP21 MMP24 MMP25 MMP26 MMP27 MMP28 MMP3 MMP7 MMP8 MMP9 MNAT1 MOCS3 MON1A MON2 MPND MSL2 MST1 MTF2 MTMR8 MTOR MUL1 MVB12B MYCBP2 MYLIP MYNN MYO5B MYO6 N4BP2 NAALAD2 NAALADL1 NAALADL2 NACC1 NACC2 NAE1 NAPB NAPSA NCCRP1 NEIL3 NEURL1 NEURL2 NFATC2IP NHLRC1 NIPBL NLE1 NLN NLRC5 NOAZFP NOSIP NPC1 NPEPL1 NPEPPS NPLOC4 NRDC NSD3 NSF NSFL1C NSMCE1 NSMCE2 NUB1 NUP43 OASL OBI1 ODF2 OIT3 OMA1 OPTN OSBP OSBPL10 OSBPL1A OSGEP OSGEPL1 OSTM1 OTUB1 OTUB2 OTUD3 OTUD4 OTUD6A OTUD6B OTUD7A OTUD7B OVCH1 PAAF1 PAFAH1B1 PAK1 PAK2 PAMR1 PAPPA PAPPA2 PARD3 PARP11 PATZ1 PCGF2 PCGF3 PCGF5 PCGF6 PCMTD1 PCMTD2 PCSK1 PCSK2 PCSK4 PCSK5 PCSK6 PCSK7 PCSK9 PDC PDIA3 PDLIM5 PDZRN3 PDZRN4 PEDS1 PELI1 PELI2 PELI3 PEPD PEX10 PEX12 PEX2 PEX7 PFDN1 PFDN2 PGA5 PGC PGPEP1 PHEX PHF10 PHF11 PHF12 PHF13 PHF14 PHF19 PHF2 PHF20 PHF20L1 PHF21A PHF21B PHF23 PHF3 PHF5A PHF6 PHF7 PHF8 PHIP PHRF1 PI4KB PIAS1 PIAS2 PIAS3 PIAS4 PIGK PIK3C2A PIK3C2G PIK3CB PIK3CD PIK3CG PIK3R1 PIK3R3 PIK3R4 PIKFYVE PIP4K2B PIP4K2C PIP4P2 PIP5K1C PIP5KL1 PITRM1 PJA1 PJA2 PLAT PLAU PLG PLGLB2 PM20D1 PMEL PML PMM1 PMM2 PMPCB POC1A POC1B POLH POLI POLK PPIL2 PPP2R5C PRADC1 PRC1 PRCP PREB PREP PRICKLE1 PRICKLE2 PRICKLE3 PRICKLE4 PRKN PROC PROZ PRSS1 PRSS12 PRSS16 PRSS21 PRSS22 PRSS23 PRSS27 PRSS33 PRSS35 PRSS36 PRSS38 PRSS48 PRSS50 PRSS58 PRSS8 PRTN3 PSMA5 PSMA8 PSMB10 PSMB6 PSMB8 PSMB9 PSMC4 PSMD13 PSMD2 PSMD4 PSMD5 PSMD9 PSME1 PSME2 PSME3 PSME4 PSMF1 PSMG1 PSMG2 PSMG3 PTPN1 PTPN11 RAB10 RAB11A RAB11B RAB13 RAB14 RAB17 RAB18 RAB1A RAB1B RAB20 RAB21 RAB22A RAB23 RAB25 RAB26 RAB27A RAB27B RAB28 RAB29 RAB2A RAB2B RAB30 RAB31 RAB32 RAB33A RAB33B RAB35 RAB36 RAB38 RAB3A RAB3B RAB3C RAB3D RAB40AL RAB4A RAB4B RAB5A RAB5B RAB5C RAB6A RAB6B RAB6C RAB7A RAB8A RAB8B RAB9A RAB9B RABIF RAC1 RAD18 RAD23A RAD23B RAG1 RALA RALBP1 RANBP2 RAPSN RBBP4 RBBP5 RBBP6 RBBP7 RBCK1 RBP3 RC3H2 RCBTB1 RCBTB2 RCE1 RCHY1 RELN REN REV1 RFC1 RFFL RFPL1 RFPL2 RFPL3 RFPL4A RFPL4AL1 RFPL4B RFWD3 RHBDD3 RHBDL1 RHBDL2 RHBDL3 RHOA RHOBTB1 RHOBTB2 RHOBTB3 RIMS1 RING1 RLIM RMND5A RMND5B RNF10 RNF103 RNF11 RNF111 RNF112 RNF113A RNF113B RNF114 RNF115 RNF121 RNF122 RNF123 RNF125 RNF126 RNF128 RNF13 RNF130 RNF133 RNF135 RNF138 RNF139 RNF14 RNF141 RNF144A RNF144B RNF145 RNF146 RNF148 RNF149 RNF150 RNF151 RNF152 RNF157 RNF166 RNF167 RNF168 RNF169 RNF17 RNF170 RNF175 RNF180 RNF181 RNF182 RNF183 RNF185 RNF186 RNF19A RNF19B RNF2 RNF20 RNF207 RNF208 RNF212 RNF213 RNF214 RNF215 RNF216 RNF217 RNF220 RNF222 RNF24 RNF25 RNF31 RNF32 RNF34 RNF38 RNF39 RNF4 RNF40 RNF41 RNF43 RNF44 RNF5 RNF6 RNF7 RNF8 RNFT1 RNFT2 RNPEP RNPEPL1 ROCK1 RPH3AL RSF1 RSPRY1 RTEL1 RUBCNL RWDD1 RWDD2A RWDD2B RWDD3 RWDD4 RYBP S100A3 S100A6 S100B S100P SACM1L SACS SAE1 SALL1 SALL2 SALL3 SCAMP1 SCAMP2 SCAMP3 SCARB2 SCEL SCPEP1 SCRN1 SCRN2 SCYL2 SDCBP SEC14L1 SEC14L2 SEC14L3 SEC24A SEC62 SEC63 SEH1L SENP1 SENP2 SENP3 SENP5 SENP6 SENP7 SENP8 SERPINA1 SERPINA3 SERPINB12 SERPINB2 SERPIND1 SERPINE1 SERPINF1 SERPINH1 SH3GL2 SH3RF1 SH3RF3 SHH SHKBP1 SHPRH SIAH1 SIAH2 SIK1 SIK2 SIK3 SIL1 SKP1 SKP2 SLC35E3 SLC9A6 SLTM SLX4 SMARCAD1 SMURF1 SMURF2 SNAP29 SNRK SNX21 SNX5 SNX9 SOCS1 SOCS2 SOCS3 SOCS4 SOCS5 SOCS6 SOCS7 SORL1 SORT1 SOS1 SPAG16 SPATS2 SPATS2L SPCS1 SPCS3 SPDYE3 SPG7 SPOP SPOPL SPPL2A SPPL2B SPPL2C SPPL3 SPRTN SPSB1 SPSB2 SPSB3 SPSB4 SRC SSR3 ST14 STAMBP STAMBPL1 STON2 STRN4 STUB1 STX18 STX1A STX2 STX3 STX5 STXBP1 STXBP5 SUGT1 SUMO1 SUMO2 SUMO3 SUMO4 SYT1 SYTL3 SYVN1 TAB2 TAB3 TANK TAOK2 TASP1 TBC1D10C TBCB TBCE TBCEL TBKBP1 TBL1X TBL1XR1 TBL1Y TBL3 TCHP TCP1 TDP2 TFR2 TGFBRAP1 THAP3 THNSL2 THOP1 TINAG TINAGL1 TLE1 TLE2 TLE3 TLK1 TLL1 TLL2 TMED1 TMED10 TMED8 TMED9 TMPRSS11A TMPRSS11D TMPRSS11E TMPRSS13 TMPRSS15 TMPRSS2 TMPRSS3 TMPRSS4 TMPRSS5 TMPRSS9 TMUB1 TMUB2 TNFAIP1 TNFAIP3 TNFRSF10B TNFRSF25 TNIK TNIP1 TNIP2 TNIP3 TNK2 TOM1 TOR1A TP53RK TPP1 TPP2 TPSD1 TRAF3 TRAF3IP2 TRAF4 TRAF5 TRAF6 TRAF7 TRAIP TRHDE TRIL TRIM10 TRIM11 TRIM13 TRIM14 TRIM15 TRIM17 TRIM2 TRIM21 TRIM22 TRIM23 TRIM24 TRIM26 TRIM27 TRIM28 TRIM29 TRIM3 TRIM31 TRIM32 TRIM33 TRIM35 TRIM37 TRIM38 TRIM39 TRIM4 TRIM40 TRIM41 TRIM43 TRIM43B TRIM44 TRIM45 TRIM46 TRIM47 TRIM48 TRIM49 TRIM49B TRIM49C TRIM5 TRIM50 TRIM51 TRIM51G TRIM52 TRIM54 TRIM55 TRIM56 TRIM58 TRIM59 TRIM6 TRIM6-TRIM34 TRIM60 TRIM61 TRIM62 TRIM63 TRIM64 TRIM64B TRIM64C TRIM65 TRIM67 TRIM68 TRIM69 TRIM71 TRIM72 TRIM73 TRIM74 TRIM75 TRIM77 TRIM8 TRIM9 TRIML1 TRIP12 TSPAN17 TTC3 TULP4 TYRP1 TYSND1 UBA1 UBA2 UBA3 UBA5 UBA6 UBA7 UBAC1 UBAC2 UBALD1 UBALD2 UBAP2 UBAP2L UBASH3A UBASH3B UBD UBE2A UBE2B UBE2C UBE2D1 UBE2D2 UBE2D3 UBE2D4 UBE2E2 UBE2E3 UBE2F UBE2G1 UBE2G2 UBE2H UBE2I UBE2J1 UBE2J2 UBE2K UBE2L3 UBE2L6 UBE2M UBE2N UBE2NL UBE2O UBE2Q1 UBE2Q2 UBE2QL1 UBE2R2 UBE2S UBE2T UBE2U UBE2V1 UBE2W UBE2Z UBE3A UBE3B UBE3C UBE3D UBE4A UBE4B UBFD1 UBL4A UBL4B UBL7 UBLCP1 UBOX5 UBQLN1 UBQLN2 UBQLN3 UBQLN4 UBQLNL UBR1 UBR2 UBR3 UBR4 UBR7 UBTD1 UBTD2 UBXN10 UBXN11 UBXN2A UBXN2B UBXN4 UBXN6 UBXN8 UCHL1 UCHL3 UCHL5 UCK2 UEVLD UFC1 UFD1 UFSP1 UFSP2 UHRF1 UHRF2 UIMC1 ULK2 UNKL UQCRC1 UQCRC2 USO1 USP1 USP10 USP11 USP12 USP13 USP14 USP15 USP16 USP17L2 USP18 USP19 USP2 USP20 USP21 USP22 USP24 USP25 USP26 USP27X USP28 USP29 USP3 USP30 USP31 USP32 USP33 USP34 USP35 USP36 USP37 USP38 USP4 USP40 USP42 USP43 USP44 USP45 USP46 USP47 USP48 USP49 USP5 USP50 USP51 USP53 USP54 USP6 USP7 USP9X USP9Y VAMP1 VAV1 VAV2 VAV3 VCPIP1 VHL VPS13A VPS25 VPS29 VPS36 VPS4B VPS72 VTA1 WDHD1 WDR12 WDR17 WDR18 WDR24 WDR26 WDR33 WDR37 WDR41 WDR47 WDR48 WDR49 WDR5 WDR53 WDR59 WDR5B WDR6 WDR76 WDR77 WDR82 WDR83 WDR86 WDR88 WDR89 WDR90 WDSUB1 WDTC1 WRNIP1 WSB1 WSB2 WWP1 WWP2 XIAP XPA XPNPEP1 XPNPEP2 XPNPEP3 YAF2 YKT6 YME1L1 YOD1 ZBTB1 ZBTB10 ZBTB11 ZBTB12 ZBTB14 ZBTB16 ZBTB17 ZBTB18 ZBTB2 ZBTB20 ZBTB21 ZBTB22 ZBTB24 ZBTB25 ZBTB26 ZBTB3 ZBTB32 ZBTB33 ZBTB35 ZBTB37 ZBTB38 ZBTB39 ZBTB4 ZBTB40 ZBTB41 ZBTB42 ZBTB43 ZBTB44 ZBTB45 ZBTB46 ZBTB47 ZBTB48 ZBTB49 ZBTB5 ZBTB6 ZBTB7A ZBTB7B ZBTB7C ZBTB8A ZBTB9 ZC2HC1A ZC3HC1 ZEB2 ZFAND2A ZFAND2B ZFAND3 ZFAND4 ZFAND5 ZFAND6 ZFPL1 ZFYVE19 ZMIZ1 ZMPSTE24 ZMYND11 ZMYND8 ZNF182 ZNF185 ZNF547 ZNF592 ZNF648 ZNF784 ZNF821 ZNRF1 ZNRF2 ZNRF3 ZNRF4 ZRANB1 ZRANB3 ZSWIM2 ZUP1
